Paper: PMC5003355
Source: Rummagene, which extracts columns of genes from supplementary tables. Genes are given as human symbols even where the study used another organism, and not in the table's order.

Column: pone.0161828.s002.xls-protein_list-Gene_symbol
Caption: are publically available through PRIDE (http://www.ebi.ac.uk/pride) PRD000620 and the label-free quantitation output presented in **S1 Table**  Complete proteomics dataset used in this study (proteins identified with at least 2+ peptides).(XLS)  Click here for additional data file
Genes (789): A2M AASS ABAT ABCB7 ABCD3 ABHD10 ACAA1 ACAA2 ACAD9 ACADM ACADS ACADVL ACAT1 ACO2 ACOT1 ACOT13 ACOT7 ACOT9 ACSL6 ACSS1 ACTA1 ACTB ACTN1 ACTN4 ACTR1A ACTR2 ACTR3 ADD1 AFG3L2 AGK AHCYL1 AHNAK AIFM1 AK1 AK2 AK4 AKR1A1 AKR1B1 ALB ALDH2 ALDH4A1 ALDH5A1 ALDH6A1 ALDH7A1 ALDH9A1 ALDOA ALDOC AMPH ANK1 ANK2 ANXA1 ANXA2 ANXA5 ANXA6 AP2A1 AP2A2 AP2B1 AP2M1 APEX1 APMAP APOA1 APOA2 APOA4 APOD APOE APOH APOO AQP1 AQP4 ARF1 ARHGAP1 ARHGDIA ARL6IP5 ARL8B ARMC1 ARPC4 ASAH1 ATAD1 ATAD3A ATL1 ATL3 ATP1A1 ATP1A2 ATP1A3 ATP1B1 ATP1B2 ATP2A2 ATP2B1 ATP2B2 ATP2B4 ATP5F1A ATP5F1B ATP5F1C ATP5F1D ATP5F1E ATP5IF1 ATP5ME ATP5MF ATP5MG ATP5MK ATP5PB ATP5PD ATP5PF ATP5PO ATP6V0A1 ATP6V0D1 ATP6V1A ATP6V1B2 ATP6V1C1 ATP6V1D ATP6V1E1 ATP6V1H ATP8A1 AUH BANF1 BASP1 BCAN BCKDHB BDH1 BIN1 BLVRB BSG C1QBP C3 C4BPA CA1 CA2 CACNA2D1 CADM2 CADM3 CALM2 CALR CALU CAMK2A CAMK2D CAMK2G CAMKV CANX CAP1 CAPG CAPZB CAT CBR1 CCT2 CCT3 CCT5 CCT6A CCT7 CD44 CD59 CD81 CD9 CDC42 CEND1 CFH CFL1 CHCHD3 CHCHD6 CHDH CHI3L1 CISD1 CKAP4 CKB CKMT1B CLDN11 CLIC4 CLTA CLTC CLU CNDP2 CNN3 CNP CNTN1 CNTNAP1 COMT CORO1A CORO1C COTL1 COX4I1 COX5A COX5B COX6A1 COX6B1 COX6C COX7A2 COX7A2L COXFA4 CPLX2 CPT2 CRAT CRIP2 CRMP1 CRYAB CRYM CRYZ CS CSRP1 CTNNA2 CTNNB1 CTSB CTSD CYB5R1 CYB5R3 CYBB CYC1 CYCS CYFIP2 DBI DBT DCLK1 DCXR DDAH1 DDOST DECR1 DEFA1 DGLUCY DHX9 DLAT DLD DLG4 DLST DNAJC11 DNAJC5 DNM1 DPP6 DPP7 DPYSL2 DPYSL3 DPYSL5 DSTN DYNC1H1 DYNLL1 ECH1 ECHS1 ECI1 ECI2 EEF1A1 EEF1A2 EEF1D EEF1G EEF2 EGFR EIF2AK2 EIF4A1 EIF5A ELANE ENO1 ENO2 ENOPH1 ENPP6 EPB41 EPB41L1 EPB41L2 EPB41L3 EPB42 ERLIN2 ERO1A ERP29 ESD ETFA ETFB EZR FABP5 FABP7 FAHD2B FAM162A FDXR FECH FGA FGB FGG FH FHL1 FLNA FLNC FLOT1 FLOT2 FN1 FSCN1 FTH1 FTL FUNDC2 FUS GANAB GAP43 GAPDH GATD3 GATM GBP1 GCSH GDAP1 GDAP1L1 GDI1 GDI2 GFAP GGH GJA1 GLDC GLG1 GLS GLUD1 GLUL GNAI1 GNAI2 GNAO1 GNAQ GNAS GNAZ GNB1 GNB2 GNB4 GNG12 GNG2 GNG7 GOT1 GOT2 GPD2 GPI GPM6A GPM6B GPX1 GPX4 GSN GSTK1 GSTM1 GSTM3 GSTP1 GUSB H1-4 H1-5 H2AZ1 H2BC3 H3C1 H4C1 HACD3 HADH HADHA HADHB HBA2 HBB HBD HEPACAM HIBADH HIBCH HIGD1A HINT1 HINT2 HK1 HMGB1 HMGB2 HNRNPA1 HNRNPA2B1 HNRNPA3 HNRNPC HNRNPH1 HNRNPK HNRNPU HP HPRT1 HPX HSD17B10 HSD17B4 HSDL1 HSDL2 HSP90AA1 HSP90AB1 HSP90B1 HSPA12A HSPA1B HSPA5 HSPA8 HSPA9 HSPB1 HSPD1 HSPE1 HYOU1 IARS2 ICAM5 IDH2 IDH3A IDH3B IDH3G IFI16 IGLL5 IGSF8 IMMT INA IQGAP1 ISOC2 IVD KCTD12 KGD4 KHDRBS1 KPNB1 KRAS KRT1 KRT10 KRT2 KRT9 L1CAM LAMP1 LAMTOR1 LANCL1 LAP3 LDHA LDHB LETM1 LGALS1 LGALS3 LMNA LMNB1 LONP1 LRP1 LRPPRC LSAMP LTF LY6H MACROH2A1 MAG MAOA MAOB MAP1A MAP1B MAP1LC3B MAP2 MAP4 MAP6 MAPK1 MAPRE1 MAPRE3 MAPT MARCKS MBP MCCC1 MCCC2 MDH1 MDH2 ME2 ME3 MECR MGST1 MGST3 MOG MPC1 MPC2 MRPL12 MSN MT-ATP8 MT-CO2 MT-ND5 MTCH1 MTCH2 MTPN MTX2 MVP MYH10 MYH9 MYL12A MYL6 MYO5A NADK2 NAMPT NAPB NCALD NCAM1 NCAN NCDN NDRG2 NDUFA10 NDUFA11 NDUFA12 NDUFA13 NDUFA2 NDUFA5 NDUFA6 NDUFA7 NDUFA8 NDUFA9 NDUFAB1 NDUFB10 NDUFB4 NDUFB5 NDUFB8 NDUFB9 NDUFC2 NDUFS1 NDUFS2 NDUFS3 NDUFS4 NDUFS5 NDUFS6 NDUFS7 NDUFS8 NDUFV1 NDUFV2 NDUFV3 NEFH NEFL NEFM NES NFASC NFS1 NIPSNAP1 NIPSNAP2 NIPSNAP3A NME1-NME2 NNT NONO NPC2 NPTN NRCAM NSF NUCB1 NUCLEOLIN OAT OCIAD2 OGDH OGDHL OPA1 OPCML ORM1 OXCT1 P4HB PACSIN1 PAFAH1B1 PALM PARK7 PARP1 PBXIP1 PC PCCA PCCB PCMT1 PCSK1N PDHA1 PDHB PDHX PDIA3 PDIA4 PDIA6 PDPN PEA15 PEBP1 PFKL PFKM PFKP PFN1 PGAM1 PGD PGK1 PGRMC1 PHB1 PHB2 PHGDH PHYHIP PIN1 PKM PLEC PLG PLP1 PON2 PPIA PPIB PPP2CA PPP2R1A PPP3CA PPP3R1 PPT1 PRDX1 PRDX2 PRDX3 PRDX4 PRDX5 PRDX6 PRKCG PRKCSH PRKDC PRODH PRPSAP2 PRRT2 PRXL2A PSAP PSAT1 PSIP1 PTBP1 PTGES2 PYGB QDPR RAB10 RAB11A RAB14 RAB1B RAB3A RAB5B RAB7A RAC1 RACK1 RALA RAN RAP2A RDX REEP5 RHD RHOA RHOB RIDA RMDN3 RNF17 RNH1 RPL10 RPL10A RPL15 RPL18 RPL21 RPL24 RPL3 RPL30 RPL4 RPL6 RPL7 RPL7A RPL8 RPLP0 RPLP2 RPN1 RPN2 RPS11 RPS12 RPS18 RPS2 RPS27A RPS9 RTN1 RTN3 RTN4 S100A10 S100A11 S100A6 S100A8 S100A9 S100B SAMM50 SARS2 SCARB2 SCCPDH SCD5 SCP2 SCRN1 SDHA SDHB SDR39U1 SEC22B SEC61A1 SERPINA1 SERPINA3 SERPINC1 SERPING1 SERPINH1 SFPQ SFXN1 SFXN3 SFXN5 SH3GL2 SHMT2 SIRPA SIRT2 SLC12A5 SLC1A2 SLC1A3 SLC1A4 SLC25A1 SLC25A11 SLC25A12 SLC25A13 SLC25A20 SLC25A22 SLC25A3 SLC25A4 SLC25A5 SLC25A6 SLC2A1 SLC2A3 SLC3A2 SLC4A1 SLC4A4 SLC6A1 SLC8A2 SNAP25 SNAP91 SNCA SNCB SNCG SOD1 SOD2 SPARC SPTA1 SPTAN1 SPTB SPTBN1 SRI SSBP1 STMN1 STOM STOML2 STT3A STX1A STX1B STXBP1 SUCLA2 SUCLG1 SUCLG2 SV2A SYN1 SYN2 SYNCRIP SYNJ1 SYP SYT1 TACO1 TAGLN TAGLN2 TAGLN3 TCP1 TF TFAM THY1 TIMM50 TIMM9 TKT TLN1 TMED10 TMED7 TMEM65 TMOD2 TMX1 TNC TNR TOMM70 TPI1 TPM1 TPM3 TPP1 TPPP TPPP3 TPT1 TRAP1 TRIM28 TSPO TST TTN TUBA4A TUBB TUBB2A TUBB3 TUBB4A TUFM TXN TXN2 UBA1 UCHL1 UGP2 UQCR10 UQCRB UQCRC1 UQCRC2 UQCRFS1 UQCRH UQCRQ VAMP2 VAPB VAT1 VCAN VCP VDAC1 VDAC2 VDAC3 VGF VIM VSNL1 VTN WDR1 XRCC5 XRCC6 YWHAB YWHAE YWHAG YWHAH YWHAQ YWHAZ
